Paper: PMC12590879
Gene lists read by software from the paper's tables and supplementary files (Rummagene). Names were converted to human gene symbols, whatever the organism studied; row order is not kept.

Column: 12882_2025_4554_MOESM1_ESM.docx-1-Target_Gene
Genes (10): AKAP10 DDAH1 KCNIP3 KCTD18 P2RX2 PACRGL SLC35E2B UBE4B USP54 ZSWIM6
